Paper: PMC8394853
Gene lists read by software from the paper's tables and supplementary files (Rummagene). Names were converted to human gene symbols, whatever the organism studied; row order is not kept.

Column: biomedicines-09-00998.nxml--Gene
Caption: the Mx300P system (Stratagene, La Jolla, CA, USA) using SYBR green with specific primers (**Table 2**)  Primer sequences and product sizesACTBACTG1ACTN1ACTN4TUBA1CTUBB4B
Genes (6): ACTB, ACTN4, TUBA1C, ACTN1, TUBB4B, ACTG1
